Paper: PMC4505473
Source: Rummagene, which extracts columns of genes from supplementary tables. Genes are given as human symbols even where the study used another organism, and not in the table's order.

Column: supp_M114.631820_jbc.M114.631820-1.xlsx-GammaCatenin_R_0_5_Pearson-Unnamed_2
Caption: Supplemental Data
Genes (114): AP1S2, ITGB6, KRT8, EPPK1, SSH3, PRSS22, AP1M1, MPZL3, MARVELD2, GRHL2, DSC2, ADGRF1, MAPK13, CLDN4, ITGB4, TTC7B, ST14, CDH3, SACS, GRHL1, INAVA, ELMO3, CYB561, PRSS8, LAD1, EXPH5, S100A14, ARRDC1, STARD10, FXYD3, CHN1, CXCL16, TACSTD2, SPINT2, CLDN7, AP1M2, BSPRY, MPZL2, PATJ, SCEL, C1orf116, ENPP5, ERBB3, EVPL, HOOK2, PPL, EHF, STEAP4, MAL2, SACK1H, SYNE4, SH2D3A, CNRIP1, FAM110C, TJP3, TTC22, IRF6, ANKRD22, CDH1, ELF3, SFN, MAP7, PRRG4, LIX1L, PKP3, ESRP1, TMC4, CDC50B, BAIAP2L1, GALNT3, F11R, RAB25, CNKSR1, CHMP4C, EPN3, VAMP8, KRTCAP3, SPINT1, RIPK4, CGN, ARHGEF5, MARVELD3, RBM47, SCNN1A, SHROOM3, SCAMP2, KRT19, MST1R, CCDC88A, TTC28, DSP, CDS1, LSR, TMEM125, ZEB1, KDF1, ARHGAP27, LAMA5, CD24, MYO5B, SH3YL1, EPB41L5, EPCAM, FUCA1, NHSL3, RASEF, BCR, ESRP2, MYO5C, ANXA6, LLGL2, LRATD2, MACC1, TMC6
